Paper: PMC10899210 (part 1 of 25)
Source: Rummagene, which extracts columns of genes from supplementary tables. Genes are given as human symbols even where the study used another organism, and not in the table's order.

Column: 41537_2024_439_MOESM2_ESM.xlsx-Supplementary_Data_File_S1-Unnamed_1
Genes (98): ABCB1, AKT1, ANK3, APOE, ARVCF, AVPR1A, BACE1, BECN1, BRD1, CACNA1C, CHI3L1, CHRNA5, CHRNA7, CNNM2, CNR1, COMT, CPLX2, CSMD1, DAOA, DCC, DISC1, DLG2, DRD3, DTNBP1, ESR2, FEZ1, FOXP2, FYN, GABBR1, GNAS, GRIA1, GRIN2B, GRM3, GRM5, GSK3B, HLA-A, HLA-B, HLA-DQB1, HLA-DRB1, HTR2A, ITIH3, KMO, LRRTM1, MAD1L1, MAGI2, MAP2K7, MAP6, MBP, MDK, MED12, MPC2, MSRA, MTHFR, MTOR, NCAM1, NDE1, NKAPL, NLGN2, NOS1, NOS1AP, NOTCH4, NR4A2, NRG1, NRG3, NRGN, NRXN1, NTRK3, PBRM1, PDE4B, PLCB1, PPP1R1B, PPP3R1, PRODH, PTGS2, RELN, RTN4R, SETD1A, SHANK3, SLC1A1, SLC6A1, SLC6A3, SP4, SRGAP3, SRR, SYN2, SYNGAP1, TAAR1, TBX1, TCF4, TCF7L2, TSNARE1, TSPAN18, VRK2, YWHAE, YWHAH, ZDHHC8, ZIC2, ZNF804A

Column: 41537_2024_439_MOESM2_ESM.xlsx-Supplementary_Data_File_S1-Unnamed_4
Genes (2412): A2M, ABCA1, ABCA2, ABCA3, ABCB1, ABCB10, ABCC2, ABCE1, ABHD16A, ABI1, ABI2, ABI3, ABL1, ABLIM1, ACAD8, ACAP1, ACAT2, ACD, ACE, ACLY, ACP1, ACSBG1, ACTA1, ACTA2, ACTB, ACTG1, ACTL6A, ACTL6B, ACTN2, ACTR6, ACVR2A, ADAM15, ADAM19, ADAP1, ADCY6, ADD2, ADGRB1, ADGRL1, ADH1B, ADH4, ADIRF, ADORA2B, ADRA1A, ADRA1B, ADRA1D, ADRB1, ADRB2, AFDN, AFG3L2, AGR3, AGTPBP1, AGXT, AHCY, AHNAK, AIRIM, AKAP11, AKAP13, AKAP6, AKAP9, AKNAD1, AKT1, AKT1S1, AKT2, AKT3, AKTIP, ALB, ALDH7A1, ALDOA, ALK, ALMS1, ALOX5, ALYREF, AMBRA1, AMOTL2, AMZ2, ANAPC1, ANAPC2, ANK3, ANKHD1, ANKHD1-EIF4EBP3, ANKRD12, ANKRD6, ANKS1B, ANLN, ANTXR1, AP1M1, AP2M1, AP3B1, AP3B2, AP3D1, AP3M1, AP3S1, AP3S2, AP4M1, APC, APIP, APLP2, APOA1, APOE, APOH, APP, APPL1, APTX, AQP1, AR, ARAF, ARFGAP1, ARFGEF1, ARFGEF2, ARFIP2, ARG1, ARHGAP32, ARHGAP33, ARHGEF1, ARHGEF11, ARHGEF2, ARHGEF28, ARHGEF4, ARHGEF7, ARID1A, ARID2, ARID5A, ARIH2, ARL6IP5, ARMC1, ARMC7, ARMC8, ARMCX5-GPRASP2, ARNT2, ARR3, ARRB1, ARRB2, ARRDC3, ARVCF, ASCL1, ASCL3, ASCL4, ASH2L, ASNS, ASPM, ASPSCR1, ASRGL1, ASXL1, ATF3, ATF4, ATF5, ATF7IP, ATG14, ATG3, ATIC, ATN1, ATP12A, ATP1A1, ATP1A3, ATP1B1, ATP2B2, ATP2B4, ATP5F1A, ATP5F1B, ATP5IF1, ATP6V0A2, ATP6V1B2, ATXN1, ATXN3, ATXN7L1, AURKA, AVP, AXIN1, AXIN2, B2M, B3GALNT2, B3GAT3, B3GNT2, BABAM2, BACE1, BAD, BAG3, BAG5, BAG6, BAIAP2, BARD1, BAZ1B, BBLN, BCAR1, BCAS2, BCAS4, BCCIP, BCL10, BCL2, BCL2L1, BCL2L11, BCL2L2, BCL3, BCL6, BCR, BDKRB2, BDNF, BECN1, BEX1, BEX3, BHLHA15, BHLHE41, BICD1, BICD2, BICRAL, BIRC2, BIRC3, BIRC5, BLOC1S1, BLOC1S2, BLOC1S3, BLOC1S4, BLOC1S5, BLOC1S6, BMI1, BMP2K, BOD1L1, BORA, BORCS6, BPGM, BRAF, BRAT1, BRCA1, BRCA2, BRD1, BRD4, BRD7, BRF1, BRIX1, BRK1, BSG, BTK, BTN2A1, BTNL8, BTRC, BZW2, C1GALT1C1, C1QBP, C4BPB, C7orf25, C8orf33, C8orf44-SGK3, CA14, CABP1, CABP2, CABP5, CACNA1C, CACNB3, CACNG2, CALML5, CALR, CAMK1, CAMK2A, CAMK2B, CAMK2D, CAMK2G, CAMK4, CAMKK1, CAMSAP3, CAND1, CANX, CAP2, CAPN1, CAPN11, CAPN2, CAPNS1, CARHSP1, CASC3, CASK, CASP3, CASP8, CASP9, CASQ2, CASZ1, CAV1, CAV3, CBFA2T2, CBFA2T3, CBL, CBLB, CBLC, CBX3, CBX4, CC2D2A, CCDC136, CCDC141, CCDC146, CCDC183, CCDC22, CCDC24, CCDC6, CCDC8, CCDC82, CCDC85C, CCDC88A, CCHCR1, CCL7, CCNA2, CCNC, CCND1, CCND3, CCNE1, CCNI, CCNL2, CCT2, CCT4, CD19, CD2, CD226, CD244, CD247, CD274, CD2AP, CD36, CD3G, CD4, CD44, CD48, CD5, CD55, CD74, CD79A, CD79B, CD81, CD8A, CDC20, CDC25A, CDC25B, CDC25C, CDC27, CDC37, CDC42, CDC50A, CDC5L, CDC73, CDCA7, CDCA8, CDH1, CDH15, CDH2, CDK1, CDK11B, CDK12, CDK14, CDK16, CDK18, CDK19, CDK2, CDK5, CDK5RAP2, CDK5RAP3, CDK7, CDK8, CDK9, CDKN1A, CDKN1B, CDKN1C, CDKN2A, CDKN2C, CDKN2D, CDX2, CEBPA, CEBPB, CEBPZ, CENPB, CENPE, CEP104, CEP126, CEP128, CEP135, CEP152, CEP162, CEP170, CEP250, CEP290, CEP57, CEP57L1, CEP63, CEP76, CEP89, CEP95, CETN3, CFAP77, CFLAR, CFP, CFTR, CGN, CHAF1A, CHCHD2, CHD3, CHD7, CHEK1, CHFR, CHI3L1, CHIA, CHIC2, CHRFAM7A, CHRNA4, CHRNA5, CHRNA7, CHRNB4, CHUK, CIB1, CIB3, CIITA, CISD2, CIT, CKB, CKM, CKS1B, CLASP1, CLASP2, CLDND1, CLEC11A, CLEC3B, CLIC6, CLIP1, CLIP3, CLK1, CLK2, CLK3, CLNS1A, CLOCK, CLPTM1L, CLTC, CLTCL1, CLU, CMA1, CMTR1, CMYA5, CNKSR1, CNKSR2, CNN1, CNN3, CNNM2, CNOT9, CNR1, CNTF, CNTN1, CNTNAP1, CNTNAP3, CNTRL, CNTROB, COG5, COG6, COG7, COIL, COL1A2, COL4A1, COL8A1, COL9A2, COMMD1, COMMD3-BMI1, COMT, COPE, COPS3, COPS5, COPS7A, COPZ1, COQ9, COX20, COXFA4, COXFA4L3, CPAP, CPLX2, CPOX, CPS1, CREB1, CREB3L3, CREBBP, CREM, CRIPT, CRK, CRKL, CRTC1, CRX, CRY1, CRY2, CSAD, CSF1, CSF1R, CSF2RB, CSF3R, CSK, CSMD1, CSNK1A1, CSNK1D, CSNK2A2, CSNK2B, CST6, CSTF2, CTBP1, CTBP2, CTDSP1, CTDSP2, CTLA4, CTNNB1, CTNNBIP1, CTNND1, CTNND2, CTSB, CUL1, CUL2, CUL3, CUL4A, CUL7, CWF19L2, CXCR2, CXCR4, CXXC1, CYFIP1, CYFIP2, CYLD, CYP2C18, CYP2C8, DAB1, DAB2IP, DACT1, DAG1, DAOA, DAP3, DAPK1, DAXX, DAZAP2, DBI, DCAF1, DCAF13, DCAF7, DCC, DCLRE1A, DCP2, DCTN1, DCTN2, DCTN3, DCUN1D1, DDB1, DDIT4, DDX20, DDX21, DDX5, DDX54, DDX6, DEAF1, DEF6, DEGS1, DENND4A, DEPTOR, DERL1, DGCR6, DGCR6L, DGUOK, DHX34, DHX36, DHX9, DIAPH1, DIS3L2, DISC1, DLC1, DLG1, DLG2, DLG3, DLG4, DLGAP1, DLGAP2, DLGAP3, DLGAP4, DLK1, DLL1, DMD, DMRT3, DMTN, DMWD, DNAAF2, DNAAF5, DNAJA1, DNAJB1, DNAJC13, DNAJC7, DNM1L, DNMT1, DNMT3L, DNTTIP2, DOCK7, DOK1, DOK3, DOK4, DOK5, DPF3, DPPA4, DPY30, DPYSL2, DPYSL3, DRAP1, DRC12, DRD2, DRD3, DSE, DST, DTL, DTNA, DTNB, DTNBP1, DUSP19, DYNC1H1, DYNC1I1, DYNLL1, DYNLL2, DYRK1A, DYRK1B, DZIP3, E2F1, EAF1, ECD, ECSIT, EDA, EDEM1, EED, EEF1A1, EEF1A2, EEF1B2, EEF1G, EEF2, EFHC1, EFNB2, EFS, EFTUD2, EGF, EGFL7, EGFR, EHMT2, EIF1AX, EIF2A, EIF2B1, EIF2B2, EIF2B4, EIF2B5, EIF2S2, EIF2S3, EIF3B, EIF3C, EIF3E, EIF3F, EIF3H, EIF4A1, EIF4B, EIF4E, EIF4EBP1, EIF4EBP2, EIF5, EIPR1, ELAVL1, ELMO1, ELOA, ELOC, EMD, ENKD1, ENO1, ENO2, ENTPD6, ENTR1, ENTREP1, EP300, EPAS1, EPB41, EPB41L1, EPB41L2, EPB41L3, EPHA3, EPHA4, EPHA8, EPHB2, EPHB3, EPHB6, EPN1, EPN2, EPPK1, EPS15, EPSTI1, ERBB2, ERBB3, ERBB4, ERBIN, ERG28, ERRFI1, ESR1, ESR2, EVC2, EVL, EWSR1, EXO1, EXOC1, EXOC2, EXOC3, EXOC4, EXOC5, EXOC6, EXOC6B, EXOC7, EXOC8, EXOSC1, EXOSC4, EXTL3, EYA1, EZH2, EZR, FADD, FAF2, FAH, FAM124A, FAM124B, FAM131C, FAM187B, FAM193B, FAM234B, FAM53C, FAM91A1, FAM9B, FAN1, FANCA, FARSA, FAS, FASLG, FASN, FBLN1, FBN3, FBXL12, FBXO15, FBXO2, FBXO4, FBXO45, FBXO6, FBXW11, FBXW4, FBXW7, FCER2, FCGR2A, FCGRT, FEN1, FERD3L, FERMT2, FEZ1, FEZ2, FGF2, FGFR1, FGFR2, FHL1, FIBP, FIRRM, FKBP14, FKBP1A, FKBP5, FKBP8, FLAD1, FLNA, FLNB, FLOT1, FLOT2, FLT1, FN1, FNBP4, FOXG1, FOXJ2, FOXM1, FOXO1, FOXO3, FOXO4, FOXP1, FOXP2, FOXP3, FOXP4, FRK, FRMD6, FRS2, FRS3, FTH1, FURIN, FUS, FXR2, FYB1, FYN, FZD1, FZD7, FZR1, G6PD, GAB2, GAB3, GABBR1, GADD45A, GADD45B, GALNT11, GAN, GAPDH, GATA1, GDA, GDNF, GEM, GEMIN4, GEMIN7, GET4, GGA1, GGA3, GIPC1, GJB5, GLI1, GLI3, GLMN, GLP1R, GLRX3, GLS2, GLUL, GNA11, GNA15, GNAI1, GNAI2, GNAI3, GNAO1, GNAQ, GNAZ, GNB1, GNB2, GNB5, GNG10, GNG2, GNPTAB, GOLGA2, GOLGA3, GOLGA8F, GOLGA8G, GOPC, GORASP2, GP6, GPHN, GPRASP1, GPRASP2, GPRIN2, GRAP, GRAP2, GRB10, GRB2, GRIA1, GRIA2, GRIA4, GRID1, GRID2, GRIK2, GRIN1, GRIN2A, GRIN2B, GRIN2D, GRIN3A, GRIP1, GRIPAP1, GRK5, GRM3, GRM5, GSE1, GSK3A, GSK3B, GSKIP, GSPT1, GSS, GSTA1, GTF2B, GTF2F1, GTF3C1, GTF3C5, GUCD1, GUCY1A2, GYS1, H2AC20, H2AX, H2BC21, H2BC5, H3-3A, H3-3B, H3-4, H3C1, H3C10, H3C11, H3C12, H3C13, H3C14, H3C15, H3C2, H3C3, H3C4, H3C6, H3C7, H3C8, H4C1, H4C11, H4C12, H4C13, H4C14, H4C15, H4C16, H4C2, H4C3, H4C4, H4C5, H4C6, H4C8, H4C9, HAND1, HAND2, HAP1, HAT1, HAUS1, HAX1, HBB, HBP1, HCFC1, HDAC1, HDAC2, HDAC3, HDAC4, HDAC5, HDAC6, HDAC7, HDAC9, HEATR1, HEATR6, HECW2, HERC5, HEXIM2, HIC1, HIF1A, HIGD1A, HIPK2, HIVEP2, HK1, HLA-A, HLA-B, HLA-C, HLA-DPA1, HLA-DPB1, HLA-DQA2, HLA-DQB1, HLA-DRA, HLA-DRB3, HLA-DRB4, HLA-DRB5, HLA-E, HMGB3, HNRNPA1, HNRNPA2B1, HNRNPA3, HNRNPC, HNRNPD, HNRNPK, HNRNPL, HOMER1, HOMER3, HOOK1, HSD17B8, HSF1, HSP90AA1, HSP90AB1, HSPA1A, HSPA1B, HSPA4, HSPA5, HSPA8, HSPA9, HSPB1, HSPD1, HSPE1, HTR2A, HTR6, HTRA1, HTT, HUWE1, ID1, ID2, ID3, IFI16, IFIT3, IFITM3, IFT20, IFT54, IGF1R, IGF2BP1, IGSF8, IKBKB, IKBKE, IKBKG, IKZF3, IL2RB, IL7R, ILK, IMMT, IMPDH2, ING1, ING4, INTS4, INTS5, INTS7, IPO13, IPO8, IQCB1, IQGAP1, IRAG2, IRAK1, IRAK3, IRAK4, IRF3, IRS1, IRS2, IRS4, ISOC1, ITCH, ITGA4, ITGB3, ITGB4, ITIH3, ITIH5, ITK, ITM2C, ITPR1, ITPR3, ITPRID2, ITSN1, JADE1, JAK1, JAK2, JAKMIP1, JMJD1C, JUN, JUP, KALRN, KANSL1, KAT2A, KAT2B, KAT5, KAT6A, KAT8, KCNA2, KCNA4, KCNA5, KCNA6, KCNC1, KCNH2, KCNJ12, KCNJ2, KCNJ4, KCNJ6, KDM1A, KDM5B, KDR, KHDRBS1, KHSRP, KIAA0408, KIAA0930, KIAA1549, KIAA2013, KIDINS220, KIF11, KIF1B, KIF1C, KIF23, KIF2C, KIF3A, KIF3C, KIF5A, KIF5B, KIFAP3, KIFC3, KIR3DL1, KIT, KLC1, KLC2, KLC3, KLC4, KLF2, KLF5, KLHL12, KLHL20, KLHL3, KLHL32, KLHL6, KLK9, KLRD1, KMT5A, KPNB1, KRIT1, KRT10, KRT18, KRT31, KRT40, KRTAP5-9, KSR1, KTN1, KXD1, L1CAM, LAMC2, LAMTOR2, LARGE2, LARP1, LARS1, LASP1, LAT, LATS2, LBP, LCA5, LCK, LCOR, LCP2, LDHA, LDHD, LDLR, LDLRAD1, LEF1, LEMD3, LENG1, LGALS14, LGALS3, LGALS8, LGMN, LILRB1, LIMA1, LIMK1, LIMK2, LIN7A, LIN7B, LINGO1, LITAF, LLGL2, LMNA, LMO1, LMO3, LMO4, LMO7, LNPEP, LNX1, LONP1, LOXL4, LPXN, LRATD2, LRIF1, LRP1, LRP2, LRP6, LRP8, LRPAP1, LRRK2, LSM3, LSM8, LSR, LTB4R2, LTN1, LUC7L2, LYL1, LYN, LYPD3, LYST, LZTS2, MACF1, MAD1L1, MAD2L1, MAD2L1BP, MAD2L2, MAF1, MAG, MAGEA1, MAGEA11, MAGI2, MAGI3, MAGOHB, MAML1, MAML2, MAML3, MAP1A, MAP1B, MAP2, MAP2K1, MAP2K4, MAP2K7, MAP3K1, MAP3K10, MAP3K11, MAP3K12, MAP3K13, MAP3K2, MAP3K20, MAP3K3, MAP3K4, MAP3K5, MAP3K7, MAP3K8, MAP4, MAP6, MAPK1, MAPK11, MAPK12, MAPK13, MAPK14, MAPK15, MAPK3, MAPK6, MAPK7, MAPK8, MAPK8IP1, MAPK8IP2, MAPK8IP3, MAPK9, MAPKAP1, MAPKAPK2, MAPKAPK5, MAPKBP1, MAPRE1, MAPT, MARK1, MARK2, MARK3, MARK4, MASP1, MAST1, MAST2, MAST3, MATN3, MATR3, MAX, MAZ, MBOAT7, MBP, MCAM, MCFD2, MCL1, MCM2, MCTS1, MDH1, MDK, MDM2, MDM4, MDN1, MED1, MED10, MED11, MED12, MED13, MED13L, MED14, MED15, MED16, MED17, MED18, MED19, MED20, MED21, MED22, MED23, MED24, MED25, MED26, MED27, MED28, MED29, MED30, MED31, MED4, MED6, MED7, MED8, MED9, MEFV, MELK, MEMO1, MEN1, MEOX2, MESP2, MEST, MET, METAP2, METTL1, METTL21C, MEX3B, MEX3C, MEX3D, MFAP1, MIB2, MICAL1, MICU2, MITF, MKNK1, MKNK2, MKRN3, MLLT10, MLLT6, MLST8, MLX, MLXIP, MLXIPL, MMP2, MMP3, MMP7, MMRN1, MMS19, MNT, MOB1A, MORN4, MPC2, MPDZ, MPP1, MPPED1, MRC2, MRFAP1L1, MRPL10, MRPL28, MRPS15, MRPS2, MRPS22, MRPS27, MRPS31, MRTFA, MS4A1, MS4A2, MSC, MSH2, MSL2, MSN, MSRB3, MST1R, MT-CO2, MTA2, MTA3, MTCH1, MTCP1, MTF2, MTHFR, MTMR3, MTOR, MTRF1L, MUC1, MUL1, MVP, MXD1, MYC, MYCBP2, MYH10, MYH11, MYH6, MYH7, MYH9, MYLK2, MYO18A, MYO19, MYO1C, MYO1E, MYO5A, MYO5B, MYO5C, MYOCD, MYOD1, MYOG, MYT1L, NADK, NAF1, NANOG, NAP1L2, NAT9, NAV1, NBEA, NBN, NBR1, NCAM1, NCAN, NCAPH2, NCBP1, NCF1, NCK1, NCK2, NCKAP1, NCOA1, NCOA2, NCOA3, NCOA4, NCOA6, NCOA7, NCOR1, NCOR2, NCS1, NCSTN, NDC80, NDE1, NDEL1, NDFIP2, NDN, NDOR1, NDUFA3, NDUFA9, NDUFB10, NDUFB9, NEBL, NEDD4, NEDD4L, NEDD8, NEDD9, NEFM, NEK1, NEK2, NEK4, NEK6, NEK8, NEK9, NETO2, NEU4, NEUROD1, NEUROG1, NF2, NFATC1, NFATC2, NFE2L1, NFE2L2, NFE2L3, NFKB1, NFKBIA, NFKBIB, NGDN, NGFR, NHERF1, NHP2, NHS, NHSL2, NID1, NID2, NIN, NINL, NKAP, NKAPL, NKD2, NKX3-1, NLGN1, NLGN2, NLGN3, NLK, NLRP2, NLRP5, NME3, NME7, NMT1, NMUR2, NOL9, NOLC1, NONO, NOS1, NOS1AP, NOS2, NOS3, NOSIP, NOTCH1, NOTCH2, NOTCH3, NOTCH4, NPHS1, NPM1, NPM3, NR0B1, NR0B2, NR1I3, NR2C2AP, NR2F1, NR3C1, NR4A1, NR4A2, NRBF2, NRBP1, NRDC, NRF1, NRG1, NRG3, NRGN, NRIP1, NSD3, NSF, NSFL1C, NSUN4, NT5E, NTF3, NTN1, NTRK1, NTRK2, NTRK3, NUDC, NUP160, NUP50, OBSL1, OFD1, OGA, OGFOD1, OLFM1, OPTN, OXT, P4HA3, P4HB, PA2G4, PABIR1, PAFAH1B1, PAFAH1B2, PAG1, PAICS, PAK1, PAK2, PAM16, PAN2, PARD3, PARD6A, PARD6G, PARP1, PAX6, PCBD1, PCBP1, PCDHA4, PCK1, PCMT1, PCNA, PCSK9, PDCD4, PDE4D, PDGFRB, PDHB, PDIA4, PDK1, PDK2, PDZK1, PEA15, PEBP1, PECAM1, PELP1, PFAS, PFKFB1, PFKFB2, PFKFB4, PFKM, PGAP1, PGGT1B, PGK1, PHAF1, PHB1, PHB2, PHGR1, PHLPP1, PI4K2B, PI4KA, PIAS1, PIAS2, PIAS3, PIAS4, PICK1, PIGU, PIK3C3, PIK3CA, PIK3CB, PIK3CG, PIK3R1, PIK3R2, PIK3R3, PIK3R4, PIM1, PIM2, PIN1, PINK1, PITPNA, PKN1, PKN2, PKP2, PLAAT4, PLAGL2, PLAUR, PLCB1, PLCG1, PLCG2, PLD2, PLEKHA6, PLEKHN1, PLEKHO2, PLP1, PLPBP, PLS3, PLSCR1, PLTP, PLXNA1, PLXNB1, PMAIP1, PML, PMS2, PNISR, PNP, PNRC1, PNRC2, POLL, POLR1A, POLR1C, POLR2A, POLR2D, POLR2E, POLR3H, POMGNT2, PON2, POT1, POU2F1, POU5F1, POU5F1B, PPARG, PPARGC1A, PPIA, PPIL1, PPL, PPM1A, PPM1B, PPM1E, PPP1CA, PPP1CB, PPP1CC, PPP1R13B, PPP1R18, PPP1R1B, PPP1R2, PPP2CA, PPP2R1A, PPP2R2A, PPP2R5C, PPP2R5D, PPP3CA, PPP3CC, PPP3R1, PPP4R1, PPP5C, PRAG1, PRAM1, PRDM6, PRDX2, PRDX6, PREX1, PRG2, PRICKLE3, PRKAA1, PRKAA2, PRKAB2, PRKACA, PRKAR1A, PRKAR2A, PRKCA, PRKCB, PRKCD, PRKCE, PRKCG, PRKCH, PRKCI, PRKCQ, PRKCZ, PRKD1, PRKDC, PRKN, PRMT1, PRMT2, PRMT5, PRMT6, PRODH, PRPF4, PRPF8, PRPS1, PRPSAP1, PRPSAP2, PRR20A, PRR20B, PRR20C, PRR20D, PRR20E, PRR5, PRR5L, PRUNE1, PSAP, PSEN1, PSEN2, PSMA1, PSMA3, PSMA7, PSMB2, PSMB4, PSMB8, PSMC1, PSMC3, PSMC5, PSMD1, PSME3, PSME3IP1, PSMG2, PTCD3, PTEN, PTF1A, PTGDS, PTGER3, PTGIS, PTGS1, PTGS2, PTH, PTH1R, PTK2, PTK2B, PTMA, PTN, PTOV1, PTPA, PTPN1, PTPN11, PTPN14, PTPN3, PTPN5, PTPN6, PTPRA, PTPRC, PTPRE, PTPRF, PTPRN, PTPRS, PTPRZ1, PTS, PXN, PYCARD, PYGO2, QKI, QPCTL, RAB11A, RAB11FIP1, RAB11FIP2, RAB1A, RAB3GAP1, RAB41, RAB5C, RABEP1, RABGAP1, RABIF, RAC1, RACK1, RAD18, RAD21, RAD52, RAE1, RAF1, RAI1, RAI14, RALA, RAN, RANBP9, RAP1A, RAP1GAP, RAP1GAP2, RAP1GDS1, RAP2A, RAPGEF2, RARA, RARB, RARG, RASD1, RASGRF1, RASL10B, RASSF1, RASSF2, RASSF7, RASSF8, RBBP5, RBFOX2, RBM10, RBM39, RBM7, RBMY1A1, RBMY1D, RBPJ, RBSN, RBX1, RCAN1, RCAN2, RCAN3, RCBTB2, RCHY1, RCN2, RCOR1, RDH11, RDX, RECK, REEP4, REL, RELA, RELB, RELN, RETREG3, REXO4, RFX6, RGS12, RGS2, RGS3, RGS4, RHEB, RHOBTB3, RICTOR, RIF1, RIGI, RIMS1, RIMS2, RIN1, RNF11, RNF115, RNF130, RNF138, RNF14, RNF180, RNF2, RNF216, RNF32, RNF43, RNF5, RNF8, RNPS1, ROBO2, ROGDI, RORB, RP2, RPE, RPF2, RPGR, RPGRIP1L, RPIA, RPL10, RPL10A, RPL13, RPL18A, RPL23, RPL23A, RPL26, RPL28, RPL30, RPL36AL, RPL38, RPL4, RPL5, RPL6, RPLP0, RPLP1, RPS10, RPS11, RPS13, RPS18, RPS2, RPS24, RPS3, RPS4X, RPS6, RPS6KA1, RPS6KA3, RPS6KA5, RPS6KA6, RPS6KB1, RPS6KB2, RPS8, RPTOR, RRAGB, RRAGC, RRAGD, RSPH14, RSU1, RTN4, RTN4IP1, RTN4R, RTRAF, RUBCN, RUBCNL, RUNX1, RUNX1T1, RUSC2, RUVBL1, RUVBL2, RWDD2B, RXRA, RXRB, RYBP, RYK, RYR2, S100A14, S100A4, S100A8, S1PR1, SAAL1, SACK1D, SACK1G, SACK1H, SAMSN1, SAP30BP, SAP30L, SAV1, SCARA3, SCARB1, SCN1B, SCN2B, SCN4A, SCN5A, SCNN1B, SCOC, SCPEP1, SDC1, SDC3, SDC4, SDCBP, SEC14L4, SEC61B, SEH1L, SELENOS, SELPLG, SEMA4C, SENP3, SERF2, SERPINB5, SERPINH1, SERTAD4, SETD1A, SETD1B, SETDB1, SF3B1, SFN, SFPQ, SFR1, SFXN3, SGF29, SGK1, SGK3, SGSM3, SGTB, SH2B2, SH2D1A, SH3BP2, SH3BP4, SH3BP5, SH3KBP1, SH3RF1, SHANK1, SHANK3, SHC1, SHC2, SHD, SHFL, SHMT2, SIAE, SIAH1, SIAH2, SIGLEC6, SIK2, SIK3, SIN3A, SIN3B, SIRT1, SIRT6, SIRT7, SIT1, SKAP1, SKAP2, SKI, SKP2, SLA, SLAMF1, SLC1A1, SLC25A11, SLC25A41, SLC25A6, SLC27A4, SLC30A4, SLC35B2, SLC38A10, SLC39A13, SLC4A1AP, SLC67A1, SLC6A1, SLC6A3, SLC8A1, SLC8A3, SLC9A3, SMAD1, SMAD2, SMAD3, SMAD4, SMAD7, SMARCA1, SMARCA2, SMARCA4, SMARCAD1, SMARCB1, SMARCC1, SMARCC2, SMARCD1, SMARCE1, SMC1A, SMC2, SMC3, SMCP, SMN1, SMN2, SMOC1, SMPD2, SMURF2, SMYD2, SNAI1, SNAI2, SNAP29, SNAPIN, SNCA, SNCAIP, SNCB, SNRNP200, SNRNP70, SNRPD1, SNRPD2, SNRPE, SNTA1, SNTB2, SNW1, SNX6, SNX7, SOCS1, SORBS2, SORBS3, SOS1, SOX10, SOX9, SP1, SP4, SPACA1, SPAG5, SPARCL1, SPATA2, SPATC1L, SPG21, SPHK1, SPHK2, SPICE1, SPIN1, SPINDOC, SPINT2, SPN, SPRYD3, SPTAN1, SPTB, SPTBN1, SPTBN4, SPTLC1, SPTLC2, SQSTM1, SRA1, SRC, SREBF1, SREBF2, SRGAP2, SRGAP3, SRI, SRPK1, SRPK2, SRPRB, SRR, SRRM2, SRSF1, SRSF2, SRSF4, SRSF6, SRSF7, SRSF8, SS18L1, SSC5D, ST13, ST14, STAMBPL1, STAR, STAT1, STAT3, STAT5A, STAU1, STK11, STK16, STK24, STK26, STK3, STK38, STK39, STK4, STN1, STOML2, STRAP, STUB1, STX11, STX18, STX1A, STX2, STX3, STX5, STX8, SULT4A1, SUMO1, SUPT3H, SUSD4, SUV39H1, SUZ12, SYBU, SYK, SYN1, SYN2, SYN3, SYNCRIP, SYNE1, SYNE4, SYNGAP1, SZT2, TAB2, TAB3, TAC3, TACC1, TADA2A, TADA3, TAF15, TAF1D, TAF7, TAF9, TAL1, TAL2, TAMALIN, TANC1, TAPBPL, TARS1, TBC1D1, TBC1D25, TBC1D4, TBC1D7, TBC1D7-LOC100130357, TBCB, TBK1, TBP, TBX1, TCAP, TCEA2, TCF12, TCF21, TCF24, TCF3, TCF4, TCF7L2, TCHHL1, TCL1A, TCL1B, TCOF1, TCP1, TCTN2, TCTN3, TDG, TEAD2, TEDC2, TEKT4, TELO2, TERF1, TERF2, TERF2IP, TERT, TEX11, TEX35, TFB1M, TFCP2, TFDP2, TFF1, TFIP11, TGFA, TGFB1, TGFB1I1, TGM1, TGM2, TGOLN2, THRA, THRSP, THTPA, THY1, TIAM1, TIAM2, TIMM29, TINF2, TJP1, TLE1, TLE3, TLE5, TLK1, TLK2, TLX2, TM2D3, TMEM132A, TMEM17, TMEM185A, TMEM213, TMEM216, TMEM39B, TMEM63B, TMEM67, TMOD3, TMTC3, TNF, TNFAIP3, TNFAIP8, TNFRSF1A, TNFSF11, TNIK, TNK1, TNK2, TNKS, TNNT1, TOM1L1, TOMM20, TOMM40, TONSL, TOP2A, TOPBP1, TP53, TP53BP2, TPH1, TPM1, TPM2, TPM3, TPM4, TPPP, TPR, TRA2B, TRABD, TRAF1, TRAF2, TRAF3, TRAF4, TRAF6, TRAF7, TRAK2, TRAM1, TRAPPC2L, TRAT1, TRIB1, TRIB3, TRIM13, TRIM15, TRIM2, TRIM21, TRIM24, TRIM27, TRIM28, TRIM29, TRIM32, TRIM33, TRIM59, TRIM74, TRIM9, TRIO, TRIP13, TRIP4, TRIP6, TRMT61A, TRPC1, TRPC3, TRPV4, TRRAP, TSACC, TSC1, TSC2, TSC22D3, TSNAX, TSPOAP1, TSSC4, TSSK3, TSSK6, TTC1, TTC3, TTI1, TTR, TUBA1A, TUBA1B, TUBA3E, TUBA4A, TUBB, TUBB1, TUBB2A, TUBB2B, TUBB4B, TUBG1, TUBGCP2, TUBGCP4, TWF2, TWIST1, TWNK, TXK, TXLNB, TXNDC9, TXNL4B, TYK2, TYRO3, U2AF2, UBC, UBE2D1, UBE2I, UBE2R2, UBE3A, UBE4B, UBFD1, UBL4A, UBQLN1, UBQLN4, UBR1, UBR5, UBTF, UBXN1, UBXN6, UCHL1, UFM1, UHRF2, ULK1, UNC119, UPF3A, UQCRQ, USF1, USHBP1, USP11, USP14, USP15, USP18, USP33, USP4, USP46, USP8, USP9X, UTP23, UTRN, UVRAG, UVSSA, VAMP8, VARS1, VASP, VAV1, VAV2, VCAM1, VCL, VCP, VDAC1, VDR, VEGFA, VHL, VIM, VKORC1, VPS16, VPS28, VPS50, VPS53, VRK2, VSIG2, VSIG4, VTA1, WAC, WAS, WASF1, WASF2, WASHC3, WBP11, WBP2, WDFY3, WDR20, WDR6, WDR62, WDR82, WNK1, WNK4, WWC1, WWP1, XIAP, XPNPEP1, XPO1, XPO6, XRCC5, XRCC6, XRN2, YAP1, YBX1, YBX3, YES1, YTHDC1, YWHAB, YWHAE, YWHAG, YWHAH, YWHAQ, YWHAZ, ZAP70, ZBTB17, ZBTB33, ZBTB7A, ZC3H13, ZC3H14, ZC3HAV1, ZDHHC17, ZFP36, ZFP36L1, ZFP36L2, ZFPM1, ZHX1, ZIC2, ZNF135, ZNF197, ZNF398, ZNF512B, ZNF587, ZNF746, ZNF804A, ZNFX1, ZNHIT3, ZPR1, ZSCAN32, ZW10, ZWINT, ZZEF1
